Paper: PMC8017343
Source: Rummagene, which extracts columns of genes from supplementary tables. Genes are given as human symbols even where the study used another organism, and not in the table's order.

Column: Table_2.XLSX-SNV_and_indel-Unnamed_7
Caption: (n = 1), and PDGFRA (n = 1), as shown in Figure 1B and **Supplementary Table 2**  Genomic alterations in relapse or metastasis group  Click here for additional data file
Genes (12): AKT1, APC, BRAF, FBXW7, GNAS, IDH1, IDH2, KRAS, NRAS, PDGFRA, SMAD4, TP53
